Paper: PMC5678736
Gene lists read by software from the paper's tables and supplementary files (Rummagene). Names were converted to human gene symbols, whatever the organism studied; row order is not kept.

Column: mmc1.xlsx-Blatt1-Unnamed_3
Caption: been related to neuroblastoma previously (e.g., CD47 [34], CNR1 [35], [36], and DST [36]; **Supplementary Table 2**)  Supplementary Table 2Annotations of All Probes of the Two Gene Expression–Based Classifiers NB-th44 and NB-th24
Genes (40): SLC25A5 TOM1L2 COX20 KLHL15 SPHKAP CNR1 RLIM EBP MYO5A RERGL CEBPZ TRIM11 PLEKHG5 ALDH3A2 AGPAT4 RPS6KA6 PGM2L1 HS6ST3 ABCC5 ULK2 CD47 DST NHSL3 CREBL2 NXT2 RAB11FIP4 NCAN CGNL1 PCDHA1 SMG6 DCTN4 TIPIN EPS8L1 TBL1X PDHA1 CAMK2B KLRK1 HRK ST8SIA2 PHLDA2
